Source: Rummagene, which extracts columns of genes from supplementary tables. Genes are given as human symbols even where the study used another organism, and not in the table's order.

Genes (8): SOCS4, SOCS1, IL5, IL4, GAPDH, IL13, CISH, SOCS5
Column: v1.xml-Table_1-Unnamed_0

Paper: PMC3449009
